Paper: PMC3318996
Gene lists read by software from the paper's tables and supplementary files (Rummagene). Names were converted to human gene symbols, whatever the organism studied; row order is not kept.

Column: v1.xml-Table_II-GENE
Genes (21): AHRR, CERS2, CPE, CPNE3, ESX1, GNAI3, HMGXB3, LOXL3, LYSMD4, NOD2, PLEC, RAD51B, RGMA, RMP64, RUSC1, SGCE, SLC38A10, SLC44A4, TMEM108, TRPM4, UNC5D

Column: v1.xml-Table_III-Unnamed_1
Genes (8): CDH8, FOXG1, HLA-DPB1, HOXA5, ISM1, LUZP2, PCDH10, TNXB

Column: v1.xml-Table_V-GENE
Genes (17): ABHD6, AHRR, CD80, DAB2, EHD1, FGR, LAMP3, LIPC, MNMIP1, MR1, RAPGEF1, RYBP, SRGAP1, SUSD4, TIPE3, TRIM35, ZC3H12A

Column: v1.xml-Table_VI-Unnamed_1
Genes (18): ABCG1, ABHD6, AHRR, ASB2, CD80, CHI3L2, CORO2A, DAB2, FGR, GRAMD4, IQCN, MBP, MKNK1, NUPR1, RAPGEF1, SMYD3, SRGAP1, SYTL2
